Paper: PMC6378613
Source: Rummagene, which extracts columns of genes from supplementary tables. Genes are given as human symbols even where the study used another organism, and not in the table's order.

Column: IMCB-97-54-s002.xlsx-PF3644022-Kinase_profiling_data_for_PF3644022
Caption: inhibit any of the other kinases tested by more than 25% (Supplementary figure 4, **table 1**)  Click here for additional data file
Genes (96): CHEK1, MAP2K6, RPS6KB1, PKN2, MAPK8, MAP3K11, MAPK9, PAK2, BRSK1, PAK4, STK11, MAP4K3, NUAK1, RPS6KA1, STK3, JAK2, HIPK1, PAK5, WNK1, OSR1, PIM3, PIM1, SIK3, MAPK15, INSRR, PLK1, MAPKAPK5, TESK1, STK24, STK33, TTBK2, TSSK1B, MAP3K9, BTK, TBK1, MARK2, MAP3K5, CSK, MINK1, HIPK2, MARK1, MAPKAPK2, STK26, MKNK1, YES1, MARK4, IRAK4, MAP3K1, SIK2, SGK1, MAPK10, IRAK1, RIPK2, MAPK1, ULK2, DYRK3, SRPK1, CLK2, CHEK2, TLK1, DDR2, MAP2K2, MAPKAPK3, DYRK2, NEK6, FLT1, PAK6, ULK1, MKNK2, SYK, PKD1, BRSK2, PHKA2, MAP4K5, ZAP70, PIM2, MAP2K1, ERBB4, EIF2AK3, MARK3, PDGFRA, CAMK1, MAPK3, DAPK1, HIPK3, RPS6KA3, DYRK1A, MELK, PDK1, PTK6, INSR, RPS6KA5, TTK, TTBK1, TEK, GCK
